Paper: PMC10602039
Source: Rummagene, which extracts columns of genes from supplementary tables. Genes are given as human symbols even where the study used another organism, and not in the table's order.

Column: media-1.xlsx-S_table_5-Unnamed_2
Caption: data from 14,828 Parkinson’s disease cases and 13,283 controls across 7 cohorts (detailed in **Supplementary Table 1**)  Supplementary Table 1. Study population for pathway specific PRS analysis of NLRP3 inflammasome genesSupplementary Table 2. Study population for rare variant analysisSupplementary Table 3. Pathway specific polygenic risk score analysis on the of NLRP3 inflammasome in Parkinson’s diseaseSupplementary Table 4. Burden analysis of rare variants in NLRP3 inflammasome related genesSupplementary Table 5. Summary based Mendelian randomization studies between NLRP3 related genes expression loci and Parkinson’s disease risk and progression
Genes (5): CASP1, IL18, IL1B, NLRP3, PYCARD
